Gene lists read by software from the paper's tables and supplementary files (Rummagene). Names were converted to human gene symbols, whatever the organism studied; row order is not kept.

Genes (6): ATP5PF, F2, F3, F5, F7, F8
Column: pharmaceutics-08-00020.nxml--Formula
Caption: F4 were selected as optimized formulae to be solidified into S-SNEDDS as illustrated in **Table 9**  Rank Order of OLM SNEDDS Formulae According to In Vitro Drug Release Data, Drug Loading Efficiency and Particle Size AnalysisF1F2F3F4F5F6F7F8

Paper: PMC5039439
